Gene lists read by software from the paper's tables and supplementary files (Rummagene). Names were converted to human gene symbols, whatever the organism studied; row order is not kept.

Genes (12): MMP2, EGFR, MMP9, IL6, WFDC2, IL10, CD40LG, IL7, MPO, TNFRSF1B, CXCL10, IGFBP1
Column: v1.xml-Table_3-Unnamed_0

Paper: PMC2657848
